Source: Rummagene, which extracts columns of genes from supplementary tables. Genes are given as human symbols even where the study used another organism, and not in the table's order.

Genes (13): NPPB, PDGFB, VEGFA, LOXL4, PLOD2, COXFA4L2, IGFBP1, NDRG1, CP, ADORA2A, LOXL2, SLC2A3, EPO
Column: biomolecules-12-01684.nxml--Gene_Symbol
Caption: at 5% O2 in all cell lines, a selection of which is shown in **Table 3**  Selection of differentially expressed HIF-1/2 targets upregulated at 5% O2LNCaPVEGFA *ADMCALCRLADORA2A *NDUFA4L2 **PLOD2 **LOXCP **TFPMAIP1ENGSTC2GPX8CXCL12Huh-7SLC2A3 **SLC2A14 **HKDC1PCK1ENO2COX4I2LOXL2 *LOXL4 **P4HA2PLOD2NPPB **EPO *PDGFB **CXCL6IGFBP1 **TXNIP **NDRG1 *PTPRR *NR4A3 *EGLN3TFF2HEY1PC-3SLC2A9PDK1CA9TERTTHBNIP3IL33PPP1R3CSH-SY5YIGF2ABCB6TRIM29

Paper: PMC9688152
